Paper: PMC9283004
Gene lists read by software from the paper's tables and supplementary files (Rummagene). Names were converted to human gene symbols, whatever the organism studied; row order is not kept.

Column: main.nxml--Gene_Name
Caption: top 10 differentially expressed genes for both up-regulated and down-regulated genes are provided in **Table 3**  List of top 10 up- and down-regulated differentially expressed genes in Spleen when compared with KidneyUp-regulated genesGSTM6TIMD2SERPINC1NR1I3KNG1TLCD2UGT2B35UGT1A9Top 10 down-regulated genesSLC34A1UMODKLK1B26NAPSACDH16ANGPTL7FXYD2MIOX
Genes (12): SERPINC1, ANGPTL7, MIOX, TLCD2, NR1I3, UMOD, FXYD2, NAPSA, SLC34A1, CDH16, UGT1A9, KNG1

Column: mmc2.xlsx-Liver_Spleen-Genes
Caption: Multimedia component 2
Genes (30): AASS, GSTK1, DPYD, CCR6, CYFIP2, CDO1, CD2, PIK3CG, SPP1, F13B, CTSL, NRG4, SEPHS2, VAV1, SHMT1, SEMA5A, HSD17B7, GAMT, BCKDHB, QPRT, MGAT4A, SLC22A1, KNG1, HGD, L2HGDH, ASS1, CORO1A, IYD, HS3ST1, LDHD
